Gene lists read by software from the paper's tables and supplementary files (Rummagene). Names were converted to human gene symbols, whatever the organism studied; row order is not kept.

Genes (54): ABO ACP3 ADGRF1 ADH6 BBOX1 BCL2L15 C1S C2CD4A C3 CAPN13 CCL2 CCN2 CD74 CXCL1 CXCL14 CXCL2 CXCL3 CXCL5 DAPP1 DNER EDN2 FGL2 FILIP1L GABRP GLB1L IL32 IL4I1 KLK10 LGALS9 LIX1 LTB LZTS1 MGAT3 NLGN4X OAS3 PIGR PIK3IP1 SAA1 SAA2 SCARA3 SCEL SLC43A2 SLC6A20 SYNPO TMPRSS3 TNFAIP2 TP53I3 TRANK1 TRIM29 TSPAN15 UPK1B VNN1 VTCN1 ZBED2
Column: CMI-23-e13343-s009.xlsx-Sheet1-Gene_id; CMI-23-e13343-s009.xlsx-Sheet1-Gene_Name
Caption: Table S2. List of upregulated genes in L. interrogans‐infected RPTECs at 24 hr p.i. vs. non‐infected RPTECs  Click here for additional data file

Genes (82): ADM ADSS1 AK5 ANGPTL4 BNIP3 CA12 CACNA1H CDK18 COL11A1 CXCR4 DDIT4L DNHD1 EEIG1 ENO2 FNIP2 G0S2 GABRE GAD1 GAS2L3 GDF15 GEM GMCL1 GPI GPNMB GPRIN3 HAGHL HILPDA HK2 IFRD1 IGFBP5 ILDR2 INSIG1 ITPR1 KLHL21 MLPH MME MRPS6 MTSS2 MYO7B NDRG1 NPC1 NPR1 P4HA1 PCK1 PDK1 PER1 PFKFB4 PHF1 POFUT4 PPFIA4 PTGS1 RIMKLB RNASET2 RNF128 RNF152 RRAGD SAT2 SCD SLC27A3 SLC2A1 SLC2A3 SLC38A2 SLC44A5 SLC5A3 SLC6A6 SLC6A8 SLC7A2 SLCO4A1 SNRPA1 SPAG4 SPIRE1 ST3GAL4 STC1 STC2 TGFBI TMEM38B TNFSF9 TPP1 TRIB3 UAP1L1 VEGFA ZNF395
Column: CMI-23-e13343-s003.xlsx-Sheet1-Gene_id; CMI-23-e13343-s003.xlsx-Sheet1-Gene_Name
Caption: genes and 54 upregulated genes with a fold change >2 (q value <0.005; Tables **S1**)  Table S1. List of downregulated genes in L. interrogans‐infected RPTECs at 24 hr p.i. vs. non‐infected RPTECs  Click here for additional data file

Paper: PMC8459228
